Source: Rummagene, which extracts columns of genes from supplementary tables. Genes are given as human symbols even where the study used another organism, and not in the table's order.

Genes (10): ATP5PF, F10, F11, F12, F2, F3, F5, F7, F8, F9
Column: ao2c00592.nxml--Unnamed_0; ao2c00592.nxml--batch_no
Caption: was found to be in the range of 92.32–169.7 nm as shown in the **Table 3**  Mean Droplet Size, PDI, and Zeta Potential of the Selected Nanoemulsion FormulationsF1F2F6F7F10

Paper: PMC9096948
